Paper: PMC6010221
Source: Rummagene, which extracts columns of genes from supplementary tables. Genes are given as human symbols even where the study used another organism, and not in the table's order.

Column: v1.xml-Table_2-Gene
Genes (6): HTR2B, SLC6A2, SLC6A3, PGR, HTR2A, HTR6

Column: v1.xml-Table_3-Gene
Genes (20): RABEPK, ZNF555, EHMT1, UBL4B, SHANK3, SIRPB1, RCE1, NICOL1, CDK10, GRK2, TFAP2D, HLA-G, ERLN, IKBKE, PAXBP1, MSX2, C11orf68, ZNF76, EMC10, SEMA3G

Column: v1.xml-Table_4-Gene
Genes (5): CSN1S1, GGACT, CLDN12, UGT1A1, PGBD2
